Paper: PMC13677149
Gene lists read by software from the paper's tables and supplementary files (Rummagene). Names were converted to human gene symbols, whatever the organism studied; row order is not kept.

Column: v1.xml-Table_2-Reader_protein
Genes (5): YTHDF1 YTHDF3 YTHDC1 YTHDC2 YTHDF2
